Gene lists read by software from the paper's tables and supplementary files (Rummagene). Names were converted to human gene symbols, whatever the organism studied; row order is not kept.

Genes (9): ASPM, BIRC5, CCNB2, CDK1, DLGAP5, FOXM1, RACGAP1, TOP2A, TPX2
Column: fmolb-09-878073.nxml--Unnamed_0; fmolb-09-878073.nxml--TCGA-ACC; DataSheet1.docx-4-Variable; DataSheet1.docx-5-Genes; DataSheet1.docx-6-Genes; and 1 more
Caption: KNN, and SVM from the machine learning field were included in this part. As **Table 2**  The accuracy of classification of LDA-based classifier, KNN-based classifier, linear-SVM-based classifier, polynomial-SVM-based classifier, RBF-SVM-based classifier, and sigmoid-kernel-SVM based classifierASPMBIRC5CCNB2CDK1DLGAP5FOXM1RACGAP1TOP2ATPX2

Genes (161): ABCA1, ABLIM1, ABTB2, ADAMTSL2, ADAMTSL3, ADH1B, AEBP1, ANGPT2, AOX1, APOBEC3B, APOC1, APOD, ASF1B, ASPM, ATP1B3, AURKA, AXL, BABAM2, BARD1, BIRC5, BUB1, BUB1B, C3, C7, CCL2, CCNA2, CCNB1, CCNB2, CD55, CDC25C, CDK1, CEP55, CFD, CHRDL1, COQ8A, CORO2B, CREBL2, CREM, CRHBP, CRISPLD2, CTH, CTSV, CXCL12, CYP11B2, DCN, DEPTOR, DHFR, DKK3, DLGAP5, DPT, DTL, ECT2, EGR1, EMCN, ENC1, EPHX2, ESPL1, EZH2, FANCI, FBLN1, FBLN5, FDFT1, FGF12, FLVCR2, FMO2, FOS, FOSB, FOXM1, FSCN1, GADD45A, GEM, GINS1, GINS4, GMNN, GPC3, GPM6B, HGF, HJURP, HMMR, HOMER1, HOPX, HOXA5, IGFBP3, IGFBP5, IGFBP6, ITGA8, JUNB, KCNJ5, KCNQ1, KIF14, KIF20A, LHFPL6, LMOD1, LUZP2, MAD2L1, MELK, MFAP5, MINAR1, MKI67, MMP2, MYBL1, MYLK, NAV3, NCAPG, NCAPG2, NGFR, NPY1R, NR2F1, NR4A1, NR4A2, NR4A3, OGN, OLFML3, OMD, PBK, PCLAF, PCSK2, PDGFD, PDGFRA, PGAP1, PLA2G4A, PLP1, PRC1, PRELP, PTGER4, PTGIS, PTH1R, PTTG1, RACGAP1, RAI2, RAPGEF4, RFC5, RRM2, SCN7A, SCNN1A, SEPTIN4, SERPING1, SFRP4, SGCG, SLCO2A1, SMC4, SORBS2, SPON1, SREBF1, STC1, TAGLN, TCF21, TEK, TENM4, TESC, TKFC, TLE2, TMPO, TOP2A, TPX2, TTK, TYMS, WFDC1, ZNF185, ZNF331, ZWINT
Column: DataSheet1.docx-1-
Caption: Click here for additional data file

Genes (29): ASF1B, ASPM, BIRC5, BUB1, BUB1B, CCNA2, CCNB1, CCNB2, CDK1, CEP55, DLGAP5, DTL, ECT2, FOXM1, GINS1, KIF14, MAD2L1, MELK, NCAPG2, PCLAF, PRC1, RACGAP1, RRM2, SMC4, TOP2A, TPX2, TTK, TYMS, ZWINT
Column: DataSheet1.docx-3-
Caption: Click here for additional data file

Paper: PMC9174903
